Paper: PMC12304430
Source: Rummagene, which extracts columns of genes from supplementary tables. Genes are given as human symbols even where the study used another organism, and not in the table's order.

Column: JHA2-6-e70099.nxml-TABLE_1-PCR
Genes (9): F7 F5 ATP5PF F3 F8 CD1D CD1A CD1C F2
